Paper: PMC9467394
Source: Rummagene, which extracts columns of genes from supplementary tables. Genes are given as human symbols even where the study used another organism, and not in the table's order.

Column: aging-14-204234-s003.xlsx-Sheet1-Supplementary_Table_3_List_of_differentially_expressed_RBPs
Caption: (adjusted p-value < .05, | log (FC) | ≥ 0.5), 285 DERBPs were identified (**Supplementary Table 3**)
Genes (284): PARP12 CPEB3 MRPL53 PABPC1L CELF5 TDRD3 DDX25 SRSF5 SNRPB BRCA1 CPEB1 RPP21 SMAD9 SRPK2 APOBEC3H THOC1 SECISBP2L MRPL55 WRAP53 WARS1 MRPS12 POLR2D DZIP1 EXOSC2 FBXO17 RBM20 TRIT1 PUS1 EIF1AY SRRM4 PPARGC1B POP7 PCF11 MKRN2 RPL35A EXOSC4 LSM4 NOVA1 RPL15 PARN STRBP SMAD6 MAGOHB REXO4 U2AF1L4 SETD7 GTPBP2 RBPMS2 LSM5 ILF2 ZC3H6 MEX3D RBM47 LIN28B DBR1 AFF3 POLR1G AFF1 NHP2 LENG9 RNH1 DHX36 METTL1 POLR2K APOBEC4 ADARB1 TRIM25 ENDOU KHDC1 TIPARP POLR2J3 RPL14 MRPL36 NANOS3 PABPC1L2A TRA2A PIH1D2 RNASE10 PTRH2 ZC3H12D SAMHD1 PUS7 ZFP36 NARS1 CPSF4 ISY1 TUT1 SPATS2 TDRD5 MAZ DNAJC17 DDX60L AFF2 LSG1 GEMIN2 EEF1B2 NSA2 NSUN5 RPP14 CPEB2 TDRD6 CPSF1 BRIX1 L1TD1 AEN CMSS1 GUF1 TRMU SMAD7 CPEB4 EIF2AK4 RPUSD4 DARS2 R3HDM1 AARS1 RPSA NPM3 YTHDC2 HINT3 MSI1 PSMA6 RBM19 TRMT10A EIF4E3 PTGES3L-AARSD1 CSDC2 MEX3A RNASE4 TLR3 LRRFIP1 DDX60 GNL3 GFM2 DNMT1 DHX32 U2SURP CCDC86 ETF1 ESRP2 IFIT1 IFIT3 CALR ZCCHC3 TSEN15 APOBEC2 RSRC1 RPP25 AFF4 TRMT112 CACTIN AGO2 CTU1 ZFP36L2 PARP4 DIMT1 EIF3L CNOT1 IGF2BP2 PHAX SMAD3 RBM15B PPAN ADAR RIOK3 RP9 MRM1 RPL32 XPO5 CAPRIN2 DCAF13 DDX39A TYW2 ADAD2 MRPS31 PTRH1 TST RBMS3 MRPS10 RNASEH2C RDM1 RBM3 LSM7 DDX39B DZIP1L IFIT2 RBM38 MRPL13 FASTKD3 PARP1 CSTF2 WDR4 DCP1A RBPMS SAP18 PHF5A IGF2BP1 XPOT RNASEH2A APOBEC3F PRIM1 PAIP2B MBNL3 PRPF4 EIF5A2 RPL8 DDX3X RBFOX3 EIF2AK2 KGD4 RPUSD3 USB1 TRMT61A NCBP2 DAZL PPARGC1A RBM46 ZNF598 ZC3HAV1L PRR3 DHX29 POLR2H MRPL14 ANGEL1 RPL29 SMG9 SNRPD2 PDCD4 RPL39L TRMT1 PDE12 ADARB2 TERT EIF3B NOP2 LRRFIP2 EMG1 THOC7 KHDC1L MEX3B NUTF2 MRPL47 RNASEL INTS8 NYNRIN LSM1 GTPBP3 RBFOX1 THOC5 BAZ2B CMTR2 ESRP1 PCBP3 DALRD3 MTIF3 RUVBL1 SIDT1 DNMT3B RNASE2 MOV10L1 PUF60 ZNF106 NSUN7 SNRPA1 STAU2 TRMT44 SRSF8 IPO9 KHDRBS3 RIGI YBX3 SART1 ZNF579 OASL EXO1 TCOF1 BOP1 DDX55 BICC1 RNASET2 PLD6 DHX58 HENMT1 CIRBP LARP6
